Source: Rummagene, which extracts columns of genes from supplementary tables. Genes are given as human symbols even where the study used another organism, and not in the table's order.

Genes (142): LMX1B, KLF2, TEF, FOXD3, POU3F1, BARX1, ZBTB33, PHOX2A, GBX1, KLF1, POU4F1, HOXC4, RORA, HOXD9, TBX18, OLIG1, RAX, BARX2, POU5F1B, HOXB2, KLF4, FOXI1, ESX1, POU1F1, PRRX1, UNCX, LIN54, HESX1, BSX, VENTX, ZNF281, POU6F1, MEOX1, LBX1, DMRTC2, LHX9, NKX6-2, SP3, ETV4, MSX2, FOXF2, ZNF816, SOX15, HOXA7, DBP, HOXB3, PRRX2, KLF14, PHOX2B, GBX2, TBP, HOXA1, KLF7, VSX2, VAX1, ONECUT3, CDX1, SP9, ARGFX, SP2, POU2F1, POU2F2, POU3F3, SOX8, KLF6, LHX5, ZNF410, GATA2, ZNF148, CDX2, TEAD2, HNF1B, GATA6, MNX1, MEIS2, LMX1A, SP1, ZNF354A, KLF12, LHX6, POU4F2, E2F2, POU3F2, SP4, ZNF93, JDP2, TFAP2B, E2F4, PBX2, VSX1, E2F6, TLX2, GSX1, ATF7, FOXB1, DLX1, TFDP1, E2F1, ELK3, ZNF417, FOXD2, HINFP, ZNF610, FOXC1, PATZ1, MEOX2, ZNF135, NKX6-1, ETV5, HOXC8, MEF2A, HOXB6, MEIS1, EVX1, FOXE1, TFAP2C, DRGX, ZNF8, NOTO, ZNF211, MSX1, POU4F3, EN2, CTCFL, PROP1, MAZ, EVX2, HOXB4, KLF15, DLX6, TFAP2A, OLIG2, OLIG3, POU6F2, HOXA4, ZBTB14, MIXL1, EGR3, ZNF454, TCFL5, JUND, HLF
Column: mmc5.csv--ENR_RATIO_The_relative_enrichment_ratio_of_motif_in_primary_vs_control_seqenc
Caption: Supplementary data 5

Paper: PMC9307602
